Paper: PMC11951472
Source: Rummagene, which extracts columns of genes from supplementary tables. Genes are given as human symbols even where the study used another organism, and not in the table's order.

Column: NIHMS2062736-supplement-MMC7.xlsx-Table_S3_Starburst_Loci-Table_S3_Starburst_Gene-Peak_Integration_Loci
Genes (422): GFPT2, PTGER1, PARD6G, STON2, CCL2, PRPF8, CDCA7, CACNA2D3, PEBP4, USP25, SLC39A8, UFM1, TRIP13, SEPTIN9, SFTPB, SMIM20, XYLT1, TBC1D32, CTSC, MUC16, RBM33, GRM3, ZKSCAN1, DLG1, SLCO4C1, PTTG2, TCF12, FMN2, KCTD14, DLL4, KCNN2, IFT140, NOG, CATSPERE, LTBP1, NAF1, SPTBN4, CORIN, SOX18, DIPK1B, CAT, RFX2, MBNL2, GDF1, ST6GALNAC3, UQCC1, BLTP1, NPY, NOL4, OGFRL1, COLQ, HYCC1, ASB1, DLC1, PLEC, CAVIN1, GAS2L3, ACOT12, DUSP26, GRID2, CD36, QRFPR, PRLR, AHDC1, SLC30A8, F7, DDHD1, KIF5C, MTMR7, MME, AFAP1L2, NDFIP2, HRH1, GPLD1, HTR2A, CYYR1, SNX24, NAALADL2, PTPRT, GRB14, PRTG, KANK3, ZNF710, TBC1D22A, PUM3, CACNB4, FRMD4B, PRSS23, FBN2, ELF5, LHFPL6, CD96, LRRC52, ALKBH3, WNT9A, ROBO1, AKAP13, LIPT1, BICD1, LRRK1, CLDN18, PKN2, TBC1D14, BACH1, EFEMP1, PCDH18, SNX29, HAT1, TRIM36, OSTC, KCNJ2, MET, MDGA2, POGK, LIPH, PLEKHA7, ADCY1, PLEKHA5, SGMS1, NELL2, PRRT4, ABCC8, PPARGC1A, HEMK2, ABCC12, ACSM1, CCBE1, PTPRG, DLGAP1, GPR39, ELMO1, NEDD4, TENM3, PANK2, FUT8, GLS, CNTN4, PMEPA1, DLG2, GP1BB, HK2, TMEM9, BMPER, SLC10A4, ARHGAP45, TXNL1, SCFD2, SLC34A2, APPBP2, VWA8, MYT1L, KCNV1, PIBF1, CTBP2, DDAH1, MAST4, DAPK2, HMGCS2, FRMD4A, NRG3, CUBN, SMOC1, TUBA3C, NPY1R, COL1A2, ACTL7B, PDE3A, PCDH9, AOAH, RPN1, USP13, ANKRD6, GRAMD4, PSKH2, KCNA7, KIF5A, GPAT4, LARS2, AFF3, SH3BP5, CAMSAP1, KLF13, PGR, INSIG2, WWOX, ACOXL, ITGB8, ANK3, ZDHHC3, DST, KLF4, INPP4B, CCSER1, LARP6, AFG3L2, ENAH, CALHM6, KCNQ5, MRTFA, IGF1R, YIF1B, TP53I11, TGFBR3, ABCC4, RORB, SDCCAG8, MDGA1, CDH23, PRDM6, TGFB2, CASP4, DCP1A, GALNT18, HAND1, SLC40A1, ACTL6B, DGKG, COL4A3, SP4, LGALSL, TMEM161B, CD59, VPS41, LRGUK, LHCGR, MBP, UST, PTPRC, HPCAL1, NLGN1, TCF7L2, PAX2, LAMA3, LCLAT1, ATP6V0D2, MOCS2, AMY2B, DHODH, VEPH1, FEV, FOXK2, TMEM178A, ETV6, SLC16A9, HCRTR1, GAS1, GNAL, CCDC69, COBLL1, NINL, SNX7, DPPA4, FNDC10, CD47, HTRA3, DACT1, ITPRID2, KCNH8, LY96, ARMC3, BTRC, UTRN, SORCS2, CLCA1, GALNT9, TENM4, BCL9, AGR3, APCDD1, SIPA1L2, PPP2R5A, AEBP1, TRIM5, KIFC3, DGKI, FMNL1, ANK2, PSMA3, GALNT4, SPIRE1, PDHX, KCNA3, FGD2, PDE10A, NEDD9, HIBCH, SYMPK, ZFPM2, TEAD1, STARD13, NOAZFP, PEX5L, CRPPA, EDNRB, LAPTM4B, NKX2-1, ZNRF3, MCM4, PTTG1, USHBP1, SFRP5, HMGB1, CA13, DCHS1, ANO3, PIP5K1B, ZNF267, FAM184A, STXBP4, BNC2, KCNU1, RFX4, DAD1, PRKG2, SPAG6, MYO1B, STRN, MOB3B, POLR1C, PHACTR1, ASAP2, RSBN1, SARS1, NPTX1, CMIP, SMARCA2, UTP20, DOCK10, SEMA3E, NSMAF, CACNA1B, UNC5A, LIMS2, DTNBP1, MINDY4, NAV2, SPIDR, UFL1, SFRP2, ARHGEF4, DES, NBPF3, ISM1, FOLH1, IRF2BPL, KISS1R, HECW2, AXIN2, RPAP3, RASGEF1A, CTNNBIP1, TUBGCP3, BRF1, LRP2, B4GALNT4, YWHAZ, MAF, JAG1, FBXO33, FKBP1C, NPAS3, KCTD19, STRA8, BPIFA1, SCAF4, FAP, SLC22A23, TACR1, NR1D2, MTARC2, MS4A15, ENKUR, HAS2, NECAB1, TRIQK, TRDMT1, MGA, LAMP3, ASB3, CRKL, KCTD1, MGST3, GLIS3, GLI3, GALNT7, SBNO2, TMEM182, AMD1, COL9A1, GM2A, SCRG1, CDK6, ACP1, FOXJ2, CHRAC1, PPM1H, EFR3B, PDE8A, DERL1, ETS1, OSBP2, NIM1K, KREMEN2, LRRN4, TBC1D30, WFDC1, FGFR1, CHSY3, HOXD13, RUSF1, MMP2, CFAP206, MSI1, XCL1, SNX30, SLC26A9, NR2F1, TWIST1, PALLD, ADRA1B, SCN7A, NKX1-1
